Paper: PMC8523033
Source: Rummagene, which extracts columns of genes from supplementary tables. Genes are given as human symbols even where the study used another organism, and not in the table's order.

Column: fonc-11-683007.nxml--gene
Caption: genes are downregulated in cancer cells compared to normal cells ( Figure 4C and **Table 3**)  The DEGs between cancer and normal samples in macrophage cell subpopulationKLRC2VCAM1DBNDD2CRIP2FGL2P2RX5CNOT6LMRPL38CPMMT1EAPOL2TRDCIQGAP2RAB11FIP1SDC4DZIP3FAR2CXCL8MGST1TRIAP1CDCA7LCDK6TRADDSMC2BTG3SRSF8GMNNTRIP12POLD2TSPAN13ISG15RHOT1STMN4MRTO4HSPA1AUBE2SHRH2PROCRFGFBP3SH2B2SMC4RGS16DNMT1CD82C1QBIRF9IFI6CCL3CXCL3C1QCAURKBCCL2IL1BBLVRACORO1CMT1XMETTL5MCM7RARRES2TMEM161B-AS1FRMD4BMRPS35CCL4C1QAPAQR8ASCC3BIRC5HES6ADGRG1MDKCHD7CCL4L2LINC00996SGK1RBM42UBALD2TIMP1SLC11A1CD74GADD45GRGS1ITGB3BPHIST1H2BGTRAF5STK17APRPF31FN1CD180RNASEH2BUQCC2FCGR1AVAMP5AXLMKKSMT1FCENPKHBBSNCAIRS2CX3CR1SSBP2UCHL1ARHGAP25NDRG2CDKN1ARASGRP1BBXRPA3HELLSUBE2CNUSAP1SPNTLR7MILR1ENC1MCM3P2RY13ANXA2OTUD1CXorf21ADRB2TMIGD2PDCD10FNIP2PTAFRAP1S2NLRP3FSCN1CEBPAHSD17B14LRRFIP1IL17RASLC9A3R1A2MPFDN4DDX6NFIBCST3OLFML3EGR2QKITMEM106CTPM1SLC31A2GGCTMAFFIFITM3SERPINA1RNASE1EGFL7FCGR1BACY3SPP1ZNF331ADAM17QPRTTOP1CARHSP1CCR1ABCG2LMNACKS1BPTNDUSP1RIN2TGIF1RHOCADAGRPEL1HIST2H2BETLR1S100A9ALOX5UBE2TJUNBDAB2MS4A7MKI67RNH1DHRS3RAB32TSC22D1SAT1KIF20BCKBNAGASFMBT2RHBDF2NUCB2S100A1CTSBMEF2CSLF1CCND1SLALSM4POU2F2SH3TC1IFI30MCL1DNAJC9SPRY1CENPHBCL2A1CSF1RNASPDNAJB1CMTM3CSF3RITGAMATP1B1RGS2AFMIDATF3RPS20H2AFVSLC25A37CCAR1ATAD2SOCS6HHEXDUSP4HLA-DMADHRS9IGF1CTNND1TMEM219CD83YBX3ATP2A3MARCKSWIPI1VSIG4TRIB1SNX5IFNGR1TNFCD55IQGAP1ZFHX3TUBB4BANP32BIER2ICAM1LYL1TAGLN2GIMAP4FERMT3KLF4CTHRC1CDK2AP2CYBBFXYD5HSPA6BTG2IRF1BUB3FOLR2PCSK7RAD21TAGAPMAP1BHOPXAIF1BATFRPL17RGCCNAAAANXA1PTPN7NRP2MAD2L1LITAFPTPRCEPSTI1GNB4FTH1PLIN2C3AR1TLR10RPLP1FCER1GDEKJUNANP32ETUBA1AC1orf61EIF1BADAM28HIST1H4CANXA6EMP3TYROBPGADD45BRPS27LSERPINB9RPL5HLA-DPB1CTNNB1DDIT4AHNAKC16orf74LILRB4PLD3ITGB2MTHFD2STMN1TM6SF1RPS2IFITM2C2CD8AGMFGKLRD1GYG1GNG7RGS10CEBPDZFP36MFNGIER3RPLP0FTLRPS6HCSTTRAF3IP3LGALS3DUSP6LCP1ARID5BEEF1DRPL36ANUCKS1RPS26TXNIPPTTG1SDCBPPFN1TRIM59IGSF6S100A8AC058791.1CD53PRDM1LGALS1S100A10MT-CO2GAS6RUNX1TMEM107FOXP1IL7RPDLIM1SRITSC22D3IPCEF1IRF8ANXA5SPINT2SERPINB1SLC25A5RAC2FXYD2TREM2SHTN1MT-ND3S100A4LPAR6GAPDHHMGB1RPL22L1PTGDSADORA3ITM2ATRBC2SLC7A7MT-ND1CMC1TRACMT-ND2CHCHD10CD79ASLC16A3EGR1H1F0RPL7AEVI2BC1orf131SKA2VIMTRBC1LTBRGS19GPR183LGMNNPLTMIGD3HSPA1BS100A11NUPR1CXCR4PDK4BHLHE41HLA-DRB1HMGN2DUTSLCO2B1LPAR5NR4A1RHOBCSF2RASPI1HSPB1CEBPBHNRNPH1INPP5DGPR34HMGB2ITM2CPIK3IP1LDHAFCGR3ATBXAS1OLR1CCL5TUBA1BAPOC1ZFP36L2FOSBCSF1C12orf45LTC4SSERPINF1CYBAHTRA1CD63ARHGDIBTPI1EZRNFKBIDHNRNPA2B1COTL1KLF2FCGR2ANBL1PPT1TUBBNCLCLIC1TLR4CSRNP1EEF1B2VAMP8LAT2PHACTR1IFI16CYSLTR1ELF1HLA-ERESTMAFCXCL16MKNK1CH25HDBIHBA2FPR1HLA-DPA1ADAP2PLTPHSP90AB1ARL6IP1RNASE6LAPTM5GNG5PKMMYL12ACD37CD86HLA-DRACD99SNRPBPLA2G7S100A6CORO1ACRIP1CITED2HIST1H1CNME2
Genes (302): ABHD3 ACAT2 ADGRG1 AFMID AIF1 ALCAM ANXA2 APLP1 APOC1 APOD APOE APOL2 APP ARPC1B ATP1B1 AURKB B3GAT2 BAMBI BASP1 BCL11A C1QA C1QB C1QC C1R C1S C1orf162 CA2 CALD1 CCL2 CCL4 CCL4L2 CCL5 CCNB2 CCND2 CD37 CD53 CD63 CD69 CD74 CD79A CD82 CDCA7 CDCA8 CDK1 CDK2AP1 CENPA CENPF CHCHD10 CITED2 CKAP2L CKLF CLDN11 CLDND1 CLU CMTM5 CNN3 CNP COL1A2 COL9A2 CORO1C CPVL CRIP1 CRYAB CST3 CTHRC1 CTNNB1 CTSB CTSD CTSS CXCR4 CYBB DBI DBNDD2 DCN DDX6 DLGAP4 DLL3 DUSP2 DUSP6 EEF1A2 EEF1B2 EEPD1 EGR1 EIF1B ENC1 ENO1 EOMES EPB41L3 EPHB6 ETV1 EZR FBLN1 FBXO21 FCER1G FCGRT FDFT1 FEZ1 FGD2 FGFBP3 FGL2 FN1 FOS FOXO3 FRMD4B FSCN1 FTH1 FTL FXYD2 GADD45G GATM GFAP GPM6B GPNMB GRHPR GTSE1 H1-0 H4C3 HBA2 HCST HLA-DMA HLA-DMB HLA-DPA1 HLA-DPB1 HLA-DRA HLA-DRB1 HLA-E HMGB2 HMGCS1 HMGN2 HNRNPA2B1 HOPX HSP90AB1 HSPA1A ID3 IER2 IER3 IFI16 IFI27 IFI6 IFITM2 IFITM3 IGFBP2 IGFBP7 IL7R IRF8 ISG15 ITGB2 ITM2A ITM2C IVNS1ABP JUN JUNB KIF23 KLC1 KLHL23 LAPTM5 LCP1 LGALS1 LGALS3BP LIMCH1 LTB LUM LYPD1 LYZ MAD2L1 MAP1B MBP MCM2 MCUR1 MDK MED19 MFGE8 MGP MGST1 MKI67 MOXD1 MSMO1 MT1X MT2A MTHFD2 MYC NAP1L1 NCALD NCOR2 NDC80 NELL2 NFIA NFIB NFKBIA NME2 NNMT NPC2 NRP1 NUCLEOLIN NUSAP1 OLFM2 OLIG1 PCDH9 PCOLCE PDE4DIP PDGFD PDLIM1 PEA15 PFDN4 PFN2 PHGDH PHLDA1 PLK1 PLK2 PLLP PLP1 PLPP3 PLS3 POLR2J3 PON2 POU2F2 PPP1R14A PPP2R2B PRC1 PRDM1 PRDM8 PRDX1 PSAP PSAT1 PTGDS PTN PTPRC PTPRE RAB40B RAC2 RASGRP1 RBP1 RGCC RGS1 RGS10 RHOB RNF24 RPL12 RPL5 RPL7A RPS16 RPS2 RPS20 RPS26 RRM1 S100A10 S100A11 S100A13 S100A4 S100A6 S100A9 S100B SAT1 SCD5 SCRG1 SDCBP SERPINE2 SEZ6 SH3TC1 SIRT2 SLA SLC1A3 SNX3 SOX4 SPARC SPI1 SQLE SRGN SRM SSBP2 STK17A STMN4 TAGLN2 TCF4 TF TFPI TIMP1 TIMP3 TMEM123 TMEM176B TMSB4X TOP2A TPI1 TSPAN13 TTLL7 TTYH1 TUBA1A TUBA1B TUBB4B TYMP TYMS TYROBP UBE2C UBE2S UGT8 VCAN VIM ZEB1 ZFP36L1 ZFP36L2 ZNF462 ZWINT

Column: fonc-11-683007.nxml--Unnamed_0
Genes (480): A2M ABCG2 ACY3 ADA ADAM17 ADAM28 ADAP2 ADGRG1 ADORA3 ADRB2 AFMID AHNAK AIF1 ALOX5 ANP32B ANP32E ANXA1 ANXA2 ANXA5 ANXA6 AP1S2 APOC1 APOL2 ARHGAP25 ARHGDIB ARID5B ARL6IP1 ASCC3 ATAD2 ATF3 ATP1B1 ATP2A3 AURKB AXL BATF BBX BCL2A1 BHLHE41 BIRC5 BLVRA BTG2 BTG3 BUB3 C1QA C1QB C1QC C2 C3AR1 CARHSP1 CCAR1 CCL2 CCL3 CCL4 CCL4L2 CCL5 CCND1 CCR1 CD180 CD37 CD53 CD55 CD63 CD74 CD79A CD82 CD83 CD86 CD8A CD99 CDCA7L CDK2AP2 CDK6 CDKN1A CEBPA CEBPB CEBPD CENPH CENPK CH25H CHCHD10 CHD7 CITED2 CKB CKS1B CLIC1 CLMB CMC1 CMTM3 CNOT6L CORO1A CORO1C COTL1 CPM CRIP1 CRIP2 CSF1 CSF1R CSF2RA CSF3R CSRNP1 CST3 CTHRC1 CTNNB1 CTNND1 CTSB CX3CR1 CXCL16 CXCL3 CXCL8 CXCR4 CYBA CYBB CYSLTR1 DAB2 DBI DBNDD2 DDIT4 DDX6 DEK DHRS3 DHRS9 DNAJB1 DNAJC9 DNMT1 DUSP1 DUSP4 DUSP6 DUT DZIP3 EEF1B2 EEF1D EGFL7 EGR1 EGR2 EIF1B ELF1 EMP3 ENC1 EPSTI1 EVI2B EZR FAR2 FCER1G FCGR1A FCGR2A FCGR3A FERMT3 FGFBP3 FGL2 FN1 FNIP2 FOLR2 FOSB FOXP1 FPR1 FRMD4B FSAF1 FSCN1 FTH1 FTL FXYD2 FXYD5 GADD45B GADD45G GAPDH GAS6 GGCT GIMAP4 GMFG GMNN GNB4 GNG5 GNG7 GPR183 GPR34 GRPEL1 GYG1 H1-0 H1-2 H2AZ2 H2BC21 H4C3 HBA2 HBB HCST HELLS HES6 HHEX HLA-DMA HLA-DPA1 HLA-DPB1 HLA-DRA HLA-DRB1 HLA-E HMGB1 HMGB2 HMGN2 HNRNPA2B1 HNRNPH1 HOPX HRH2 HSD17B14 HSP90AB1 HSPA1A HSPA1B HSPA6 HSPB1 HTRA1 ICAM1 IER2 IER3 IFI16 IFI30 IFI6 IFITM2 IFITM3 IFNGR1 IGF1 IGSF6 IL17RA IL1B IL7R INPP5D IPCEF1 IQGAP1 IQGAP2 IRF1 IRF8 IRF9 IRS2 ISG15 ITGAM ITGB2 ITGB3BP ITM2A ITM2C JUN JUNB KIF20B KLF2 KLF4 KLRC2 KLRD1 LAPTM5 LAT2 LCP1 LDHA LGALS1 LGALS3 LGMN LILRB4 LITAF LMNA LPAR5 LPAR6 LRRFIP1 LSM4 LTB LTC4S LYL1 MAD2L1 MAF MAFF MAP1B MARCKS MCL1 MCM3 MCM7 MDK MEF2C METTL5 MFNG MGST1 MILR1 MKI67 MKKS MKNK1 MRPL38 MRPS35 MRTO4 MS4A7 MT-CO2 MT-ND1 MT-ND2 MT-ND3 MT1E MT1F MT1X MTHFD2 MYL12A NAAA NAGA NASP NBL1 NCOR2 NDRG2 NFIB NFKBID NHERF1 NLRP3 NME2 NOPCHAP1 NPL NR4A1 NRP2 NUCB2 NUCKS1 NUCLEOLIN NUPR1 NUSAP1 OLFML3 OLR1 OTUD1 P2RX5 P2RY13 PAQR8 PCSK7 PDCD10 PDK4 PDLIM1 PFDN4 PFN1 PHACTR1 PIK3IP1 PKM PLA2G7 PLD3 PLIN2 PLTP POLD2 POU2F2 PPT1 PRDM1 PROCR PRPF31 PTAFR PTGDS PTN PTPN7 PTPRC PTTG1 QKI QPRT RAB11FIP1 RAB32 RAC2 RAD21 RARRES2 RASGRP1 RBM42 REST RGCC RGS1 RGS10 RGS16 RGS19 RGS2 RHBDF2 RHOB RHOC RHOT1 RIN2 RNASE1 RNASE6 RNASEH2B RNH1 RPA3 RPL17 RPL22L1 RPL36A RPL5 RPL7A RPLP0 RPLP1 RPS2 RPS20 RPS26 RPS27L RPS6 RUNX1 S100A1 S100A10 S100A11 S100A4 S100A6 S100A8 S100A9 SAT1 SDC4 SDCBP SERPINA1 SERPINB1 SERPINB9 SERPINF1 SFMBT2 SGK1 SH2B2 SH3TC1 SHTN1 SKA2 SLA SLC11A1 SLC16A3 SLC25A37 SLC25A5 SLC31A2 SLC7A7 SLCO2B1 SLF1 SMC2 SMC4 SNCA SNRPB SNX5 SOCS6 SPI1 SPINT2 SPN SPP1 SPRY1 SRI SRSF8 SSBP2 STK17A STMN1 STMN4 TAGAP TAGLN2 TASL TBXAS1 TGIF1 TIMP1 TLR1 TLR10 TLR4 TLR7 TM6SF1 TMEM106C TMEM107 TMEM219 TMIGD2 TMIGD3 TNF TOP1 TPI1 TPM1 TRADD TRAF3IP3 TRAF5 TREM2 TRIAP1 TRIB1 TRIM59 TRIP12 TSC22D1 TSC22D3 TSPAN13 TUBA1A TUBA1B TUBB TUBB4B TXNIP TYROBP UBALD2 UBE2C UBE2S UBE2T UCHL1 UQCC2 VAMP5 VAMP8 VCAM1 VIM VSIG4 WIPI1 YBX3 ZFHX3 ZFP36 ZFP36L2 ZNF331

Column: Table_5.csv--Supplementary_Table_5_Dendritic_cell_recluster_marker_genes
Caption: We identified the marker genes for each subcluster among the dendritic cell population ( **Supplementary Table 5**)  Click here for additional data file
Genes (85): AREG ATG3 BOLA3 CARHSP1 CCND1 CCT6A CD74 CENPF CIAO2B CLEC9A CMC1 CPNE3 CST3 FBL FKBP3 FOS FUBP1 H2AX H2AZ1 H4C3 HCST HLA-DPA1 HLA-DPB1 HLA-DQA1 HLA-DQB1 HLA-DRA HLA-DRB1 HLA-DRB5 HMGB2 HSPA1A ICAM3 ID2 IDH3G IDO1 IL32 IRF8 LGALS2 LMNA LMNB1 LUC7L2 LYZ MCL1 MRPS16 MS4A1 MT-ATP6 MT-CO1 MT-CO2 MT-CO3 MT-CYB MT-ND1 MT-ND2 MT-ND3 MT-ND4 MT-ND5 NASP NDUFS6 NPM1 NUCLEOLIN PPIG PRPF40A PSMD8 PTPRE RAC2 RASSF3 RGCC RPL10A RPS10 RPS18 RPS3A RPS4Y1 RRM2 S100A10 S100B SAT1 SEC61B SFPQ SLTM SMCO4 STMN1 TMEM120B TUBA1B TUBB TXNDC17 UBE2C YWHAE

Column: Table_1.csv--Supplementary_Table_1_B_cell_recluster_marker_genes
Caption: marker genes for each subcluster among the B cell population ( Figure 2C and **Supplementary Table 1**)  Click here for additional data file
Genes (65): AREG ATP5F1B B2M C1QBP CCL4 CCL4L2 CCL5 CD2 CD37 CD79A CD79B CST7 CXCL13 EEF2 EIF2S3 EIF3E ERH FKBP11 FXYD2 GRHPR GZMB GZMK HLA-A HLA-B HLA-C HLA-E HMGA1 HSP90AB1 HSPD1 IL32 KLRB1 KLRD1 LGALS1 LTB MT-ATP6 MT-CO1 MT-CO2 MT-CO3 MT-CYB MT-ND1 MT-ND2 MT-ND3 MT-ND4 MT-ND5 MZB1 NAP1L1 NFKBIA NME1 NME2 NUCLEOLIN PIM2 RPLP0 RPS5 SLC25A3 SLC25A5 SLC25A6 SNRPF SRGN SSR4 TCL1A TMSB4X TPM3 TSC22D3 TXNIP VIM

Column: Table_3.csv--Supplementary_Table_3_T_cell_recluster_marker_genes
Caption: The marker genes were identified for each subcluster among the T cell population ( **Supplementary Table 3**)  Click here for additional data file
Genes (111): ACTG1 AIP ANAPC11 ANP32E ARL6IP1 ASPM ATRX AURKB BIRC5 CCL4 CCL4L2 CCL5 CCNA2 CCNB1 CCT6A CD69 CDC20 CDK1 CDKN3 CENPF CKS1B CKS2 CLK1 CMC1 CYCS DDX46 DNPH1 DUSP1 DUT EIF4A1 FABP5 FOS FUBP1 H2AZ1 H4C3 HMGB2 HMGN2 HNRNPA3 HNRNPAB HNRNPD HNRNPH1 HSP90AB1 HSPD1 HSPE1 IFT25 IL7R ILF3 JPT1 JUNB KLF6 KPNA2 LSM3 LSM4 LSM5 LTB MCM5 MDM4 MKI67 MT-ATP6 MT-CO1 MT-CO2 MT-CO3 MT-CYB MT-ND1 MT-ND2 MT-ND3 MT-ND4 MT-ND5 N4BP2L2 NUCLEOLIN NUSAP1 PARP1 PCLAF PDIA6 PGAM1 PKM PLEK PPP1CA PPP1R15A PRDM1 PRELID1 PSMA1 RBM6 RGS2 RPA3 RPL22L1 RRM2 SLBP SNRPB SNRPB2 SPC24 SSB STMN1 STMP1 TCEA1 TIMM10 TIMM13 TLN1 TNRC6B TOP1 TOP2A TSC22D3 TUBA1B TUBA4A TUBB TUBB4B TYMS UBE2C ZC3H13 ZFP36 ZWINT
